Source: Rummagene, which extracts columns of genes from supplementary tables. Genes are given as human symbols even where the study used another organism, and not in the table's order.

Genes (9): CYP1A1 CYP2E1 CYP2S1 DNMT1 GCLC HMOX1 SOD1 TET1 TET2
Column: DataSheet1.docx-0-Gene
Caption: Click here for additional data file

Paper: PMC10128193
